Paper: PMC12003641 (part 1 of 2)
Gene lists read by software from the paper's tables and supplementary files (Rummagene). Names were converted to human gene symbols, whatever the organism studied; row order is not kept.

Column: 41419_2025_7623_MOESM2_ESM.xlsx-Sheet1-Supplementary_Table_S1
Genes (496): ABL1 ACAT1 ACBD6 ACO1 ACTN1 ACTR1A ADAM12 ADAMTS1 ADAMTS9 ADIRF AFAP1 AHNAK AHSA1 AKAP12 ALDH1B1 ALKBH8 AMIGO2 AMOTL1 ANKRD1 ANKRD49 ANP32B ANXA1 ANXA11 ANXA3 ANXA6 ANXA7 AOPEP AP2S1 APLP2 APP ARHGAP21 ARHGAP22 ARHGEF28 ARID4A ARL10 ARL17A ARPC2 ARPC3 ARSG ASB6 ATOX1 ATP2B1 ATP5F1B ATP5F1C ATP5MC1 ATP6V0E1 BBIP1 BCCIP BDP1 BICD2 BIRC2 BIRC3 BNIP3L BTD BTF3 BTN2A2 BTN3A1 BTN3A2 C10orf90 C11orf65 C1QBP CACFD1 CALCOCO2 CAMK2N2 CAMSAP1 CAPRIN2 CASP4 CASP7 CBL CBX1 CCDC80 CCNH CCT2 CD27 CD274 CD44 CDC14B CDC27 CDH13 CDH2 CDK15 CDK5RAP3 CEACAM1 CENATAC CEP295 CFAP157 CFAP70 CGB7 CGNL1 CHCHD1 CHMP1A CHORDC1 CLDN10 CLDN14 CLEC4E CLIC1 CLIP1 CLNS1A CLTB CNNM2 COTL1 COX15 COX7C CSNK1A1 CTNNA1 CTNNAL1 CTSD CUEDC2 CXCL2 CXCL8 CYFIP2 DAAM2 DBN1 DCBLD2 DDX10 DDX21 DDX31 DECR1 DHODH DNAH5 DNAJB6 DOCK2 DPAGT1 DPYSL3 DST DYNC1H1 DZIP1 EDF1 EDIL3 EEF1A1 EEF2 EFCAB13 EHMT1 EIF2S1 EIF3M EIF4E ELL2 ELP4 EML2 ENO4 ERAP2 EREG ERLIN1 ERO1B ETF1 ETFBKMT ETS1 FANCC FAR1 FBP2 FBXO25 FCHSD1 FJX1 FKBP15 FLNB FN1 FOXH1 FPGS FRMD6 FUBP3 FZD4 G3BP1 GAB2 GAS2 GASK1B GCSAM GDI2 GFUS GLRX GLRX3 GLUD1 GNAQ GNG11 GNGT1 GOSR2 GP6 GREP1 GRK6 GSTO1 GTPBP4 H2AC8 H4C9 HDDC3 HINT1 HK1 HLA-A HLA-B HLA-C HMGA1 HMOX2 HNRNPF HOATZ HOMER2 HOXB3 HOXB4 HOXB7 HOXB8 HOXB9 HS3ST5 HSBP1 HSPA4 HSPA8 HSPA9 HYLS1 IER3 IFI27 IFIT3 IFT46 IL18R1 INHBA INVS IPO7 IRAK2 ISCA1 ITGA3 ITGAV ITGB1 ITGB3 ITPR2 KAZALD1 KBTBD3 KCNA7 KCNIP1 KDR KLC3 KLF6 KLHL35 KPNB1 KRR1 KRT18 KRT8 LARS1 LAYN LIMA1 LIMS1 LMF2 LOXL3 LRP11 LRRC37A LRRC37A2 LRRC46 LRRC8A LRRFIP1 LSAMP MACF1 MAF1 MAGED2 MAMDC2 MAP1B MAP4K4 MAPKAP1 MAPRE1 MCAM MCCC2 MCMBP MEF2C MEGF6 MICAL2 MOK MORC4 MPP7 MRC2 MRPL19 MRPL50 MT2A MYC MYG1 MYL12A MYL12B MYL9 MYO1B MYO1F MYOF NACA NANS NAP1L1 NCS1 NFE2L1 NHP2 NIBAN2 NKAPD1 NKX6-2 NLN NLRP9 NMT2 NNMT NOLC1 NOP56 NPDC1 NPM1 NPY4R NQO1 NSF NT5C2 NTN3 NUDT6 NUPR1 OAT OCIAD2 OGA OPTN PAFAH1B2 PANX1 PARD3 PARP8 PAWR PCBD1 PCED1B PCSK5 PCSK7 PDCD11 PDE8B PFDN5 PFKP PGAM1 PICALM PLAU PLK2 PMPCA PNPO POLE3 POLR2B POLR3G PPA1 PPIB PPM1N PRELID1 PRR15L PRR7 PRSS23 PSAP PSAT1 PSD3 PSMB8 PSME2 PSTK PTK2 PTPRF PTPRJ PTTG1IP QRFP RAB18 RACK1 RAG2 RANBP2 RARS1 RASA3 RBBP4 RBIS RBM7 RDH13 RDX RGS3 RHOBTB3 RPL10A RPL12 RPL18A RPL23 RPL26 RPL27 RPL29 RPL32 RPL35 RPL38 RPL39 RPL7A RPP38 RPS14 RPS16 RPS23 RPS24 RPS25 RPS3 RPS3A RSF1 RTN4IP1 RUVBL2 SACS SBF2 SCN9A SEC11A SEC61A2 SEMA3C SERPINA1 SERPINB2 SERPINE1 SETD2 SF3B6 SFXN1 SGTB SH3PXD2B SHISA2 SHLD2 SIK2 SIL1 SIRAL1 SKIDA1 SLC24A5 SLC25A39 SLC26A1 SLC26A2 SLC2A6 SLC35F2 SLC4A7 SLC71A2 SLC9C1 SLF2 SLK SLU7 SMIM15 SNF8 SNRPD2 SNX11 SNX2 SNX6 SNX9 SPARC SPCS3 SPIRE1 SQOR SRGAP1 SRPRA SSH1 SSPN STC2 STK10 STK16 STK17B STK25 STX4 STXBP1 SUN1 SUPV3L1 SURF4 SURF6 SWAP70 SYNE1 TAF1D TAF5 TAGLN TAP1 TBC1D2 TENM4 TFPI2 TGM4 THBS1 TIMM8B TJP2 TKT TLDC2 TMEM123 TMEM178B TMEM218 TMSB10 TNFAIP8 TNIP1 TPM1 TRAPPC13 TRAPPC4 TRIM14 TRPC4 TTL TUBA1A TUBA1C TUBB4B TUFT1 TWF2 TWNK TXN TXNRD1 UBA6 UBE2L6 UBE2Z UBR5 UCHL1 UNC45A VCAN VDAC1 VIM VPS26A WBP1L WDR11 WDR20 WDR36 WDR43 WSCD1 WWC1 XPNPEP1 YAP1 ZC3H12C ZDHHC6 ZFPM2 ZMYND11 ZMYND19 ZNF135 ZNF575

Column: 41419_2025_7623_MOESM2_ESM.xlsx-Sheet1-Unnamed_1
Genes (500): ABL1 ACAT1 ACBD6 ACO1 ACTN1 ACTR1A ADAM12 ADAMTS1 ADAMTS9 ADIRF AFAP1 AHNAK AHSA1 AKAP12 ALDH1B1 ALKBH8 AMIGO2 AMOTL1 ANKRD1 ANKRD49 ANP32B ANXA1 ANXA11 ANXA3 ANXA6 ANXA7 AOPEP AP2S1 APLP2 APP ARHGAP21 ARHGAP22 ARHGEF28 ARID4A ARL10 ARL17A ARPC2 ARPC3 ARSG ASB6 ATOX1 ATP2B1 ATP5F1B ATP5F1C ATP5MC1 ATP6V0E1 BBIP1 BCCIP BDP1 BICD2 BIRC2 BIRC3 BNIP3L BTD BTF3 BTN2A2 BTN3A1 BTN3A2 C10orf90 C11orf65 C1QBP CACFD1 CALCOCO2 CAMK2N2 CAMSAP1 CAPRIN2 CASP4 CASP7 CBL CBX1 CCDC80 CCNH CCT2 CD27 CD274 CD44 CDC14B CDC27 CDH13 CDH2 CDK15 CDK5RAP3 CEACAM1 CENATAC CEP295 CFAP157 CFAP70 CGB7 CGNL1 CHCHD1 CHMP1A CHORDC1 CLDN10 CLDN14 CLEC4E CLIC1 CLIP1 CLNS1A CLTB CNNM2 COTL1 COX15 COX7C CSNK1A1 CTNNA1 CTNNAL1 CTSD CUEDC2 CXCL2 CXCL8 CYFIP2 DAAM2 DBN1 DCBLD2 DDX10 DDX21 DDX31 DECR1 DHODH DNAH5 DNAJB6 DOCK2 DPAGT1 DPYSL3 DST DYNC1H1 DZIP1 EDF1 EDIL3 EEF1A1 EEF2 EFCAB13 EHMT1 EIF2S1 EIF3M EIF4E ELL2 ELP4 EML2 ENO4 ERAP2 EREG ERLIN1 ERO1B ETF1 ETFBKMT ETS1 FANCC FAR1 FBP2 FBXO25 FCHSD1 FJX1 FKBP15 FLNB FN1 FOXH1 FPGS FRMD6 FUBP3 FZD4 G3BP1 GAB2 GAS2 GASK1B GCSAM GDI2 GFUS GLRX GLRX3 GLUD1 GNAQ GNG11 GNGT1 GOSR2 GP6 GREP1 GRK6 GSTO1 GTPBP4 H2AC8 H2BC8 H4C9 HDDC3 HINT1 HK1 HLA-A HLA-B HLA-C HMGA1 HMOX2 HNRNPF HOATZ HOMER2 HOXB3 HOXB4 HOXB7 HOXB8 HOXB9 HS3ST5 HSBP1 HSPA4 HSPA8 HSPA9 HYLS1 IER3 IFI27 IFIT3 IFT46 IL18R1 INHBA INVS IPO7 IRAK2 ISCA1 ITGA3 ITGAV ITGB1 ITGB3 ITPR2 KAZALD1 KBTBD3 KCNA7 KCNIP1 KDR KLC3 KLF6 KLHL35 KPNB1 KRR1 KRT18 KRT8 LARS1 LAYN LIMA1 LIMS1 LMF2 LOXL3 LRP11 LRRC37A LRRC37A2 LRRC46 LRRC8A LRRFIP1 LSAMP MACF1 MAF1 MAGED2 MAMDC2 MAP1B MAP4K4 MAPKAP1 MAPRE1 MCAM MCCC2 MCMBP MEF2C MEGF6 MICAL2 MOK MORC4 MPP7 MRC2 MRPL19 MRPL50 MT2A MYC MYG1 MYL12A MYL12B MYL9 MYO1B MYO1F MYOF NACA NANS NAP1L1 NCS1 NFE2L1 NHP2 NIBAN2 NKAPD1 NKX6-2 NLN NLRP9 NMT2 NNMT NOLC1 NOP56 NPDC1 NPM1 NPY4R NQO1 NSF NT5C2 NTN3 NUDT6 NUPR1 OAT OCIAD2 OGA OPTN PAFAH1B2 PANX1 PARD3 PARP8 PAWR PCBD1 PCED1B PCSK5 PCSK7 PDCD11 PDE8B PFDN5 PFKP PGAM1 PICALM PLAU PLK2 PMPCA PNPO POLE3 POLR2B POLR3G PPA1 PPIB PPM1N PRELID1 PRR15L PRR7 PRSS23 PSAP PSAT1 PSD3 PSMB8 PSME2 PSTK PTK2 PTPRF PTPRJ PTTG1IP QRFP RAB18 RACK1 RAG2 RANBP2 RARS1 RASA3 RBBP4 RBIS RBM7 RDH13 RDX RGS3 RHOBTB3 RPL10A RPL12 RPL18A RPL23 RPL26 RPL27 RPL29 RPL32 RPL35 RPL38 RPL39 RPL7A RPP38 RPS14 RPS16 RPS23 RPS24 RPS25 RPS3 RPS3A RSF1 RTN4IP1 RUVBL2 SACS SBF2 SCN9A SEC11A SEC61A2 SEMA3C SEPTIN10 SEPTIN6 SERPINA1 SERPINB2 SERPINE1 SETD2 SF3B6 SFXN1 SGTB SH3PXD2B SHISA2 SHLD2 SIK2 SIL1 SIRAL1 SKIDA1 SLC24A5 SLC25A39 SLC26A1 SLC26A2 SLC2A6 SLC35F2 SLC4A7 SLC71A2 SLC9C1 SLF2 SLK SLU7 SMIM15 SNF8 SNRPD2 SNX11 SNX2 SNX6 SNX9 SPARC SPCS3 SPIRE1 SQOR SRGAP1 SRPRA SSH1 SSPN STC2 STK10 STK16 STK17B STK25 STX4 STXBP1 SUN1 SUPV3L1 SURF4 SURF6 SWAP70 SYNE1 SYT15B TAF1D TAF5 TAGLN TAP1 TBC1D2 TENM4 TFPI2 TGM4 THBS1 TIMM8B TJP2 TKT TLDC2 TMEM123 TMEM178B TMEM218 TMSB10 TNFAIP8 TNIP1 TPM1 TRAPPC13 TRAPPC4 TRIM14 TRPC4 TTL TUBA1A TUBA1C TUBB4B TUFT1 TWF2 TWNK TXN TXNRD1 UBA6 UBE2L6 UBE2Z UBR5 UCHL1 UNC45A VCAN VDAC1 VIM VPS26A WBP1L WDR11 WDR20 WDR36 WDR43 WSCD1 WWC1 XPNPEP1 YAP1 ZC3H12C ZDHHC6 ZFPM2 ZMYND11 ZMYND19 ZNF135 ZNF575

Column: 41419_2025_7623_MOESM2_ESM.xlsx-Sheet3-Supplementary_Table_S3
Genes (1318): AAMDC AASDHPPT AASS ABCB7 ABCC10 ABCD3 ABHD15 ABL1 ABLIM1 ACAP2 ACAT1 ACBD6 ACKR4 ACO1 ACTR1A ACTR2 ACTR3 ADAM11 ADAMTS12 ADAMTS3 ADAMTSL3 ADD3 ADGRL2 ADH5 ADIRF ADORA2B AFF1 AGA AGPAT5 AHNAK AHSA1 AJAP1 AK5 AKR1C3 ALCAM ALDH18A1 ALDH1A3 ALDH1B1 ALDH3A2 ALDH7A1 ALDH9A1 ALG1 ALG14 ALG8 ALKBH8 ALMS1 ALOX12B AMD1 AMIGO2 AMOTL1 ANAPC10 ANAPC5 ANGPT2 ANK3 ANKFY1 ANKRD1 ANKRD18B ANKRD26 ANKRD28 ANKRD30B ANKRD36C ANKRD37 ANKRD49 ANKRD50 ANKRD55 ANKS6 ANO10 ANP32B ANPEP ANXA1 ANXA11 ANXA2 ANXA2R ANXA3 ANXA6 ANXA7 AOX1 AP2B1 AP2S1 APLP2 APPL1 AQP11 AQR AR ARAP2 ARCN1 AREG ARHGAP22 ARHGAP29 ARHGAP6 ARHGEF12 ARIH2 ARK2C ARMCX5 ARNT2 ARPC3 ARR3 ARRB1 ARV1 ASAH2B ASCC3 ASS1 ATM ATMIN ATP10A ATP2B1 ATP2B4 ATP5F1A ATP5F1B ATP5F1C ATP5IF1 ATP5MC1 ATP5MG ATP5MK ATP7A ATP8A1 ATP8B1 ATRX AXL B3GALNT1 B3GNT4 B3GNT5 BACE2 BAG3 BCCIP BCL11B BCL2L2 BEST1 BEX3 BIRC2 BIRC3 BIRC6 BLMH BLTP2 BMPR2 BMS1 BNIP2 BNIP3 BNIP3L BORCS7 BRF1 BTAF1 BTF3 BTG3 BUB1 BUB1B BZW2 C11orf65 C15orf61 C1GALT1 C1QBP CA7 CACUL1 CALCOCO2 CALHM1 CALM2 CALN1 CAMK2D CAPG CAPN7 CAPRIN2 CARD14 CARNS1 CASP4 CASP7 CATSPER1 CAVIN1 CBR1 CC2D2B CCDC152 CCDC33 CCDC43 CCDC6 CCDC71 CCDC8 CCDC80 CCDC88A CCDC90B CCN2 CCNB1 CCSER2 CCT2 CCT4 CCT5 CCT6A CCT7 CD164 CD24 CD96 CDC50A CDC6 CDH13 CDH2 CDK1 CEMIP2 CENATAC CEP295 CEP55 CERKL CETP CFAP157 CFAP47 CFAP68 CFAP70 CFAP97 CFH CFL2 CHAD CHD1L CHEK1 CHMP1A CHODL CHORDC1 CHRDL1 CHRNE CHST14 CHSY3 CHTF8 CHUK CKS2 CLDN10 CLDN11 CLDN2 CLDN22 CLHC1 CLIC1 CLIP3 CLIP4 CLMP CLNS1A CLU CNN3 CNOT11 CNRIP1 COA7 COL12A1 COL13A1 COL4A5 COL5A1 COL6A1 COL6A3 COPB1 COPS2 COPS3 COPS4 CORO2B COTL1 COX15 COX5A COX7B COX7C COXFA4 CPAMD8 CPD CPNE3 CPSF2 CREBZF CRELD1 CRK CSE1L CSKMT CSNK2A1 CTNNAL1 CTSC CTTN CTXND1 CUL5 CUTC CWC15 CWF19L2 CXADR CXCL16 CXCL5 CXCR5 CXCR6 CYFIP2 CYP24A1 CYP2U1 DAAM2 DAZAP2 DCBLD2 DDAH1 DDIAS DDX1 DDX10 DDX18 DDX21 DDX24 DDX50 DECR1 DENND1A DERL2 DFFA DGKD DHRS3 DHRS4 DHX40 DHX57 DHX8 DIP2C DKK1 DKK3 DLAT DLC1 DLGAP5 DNAAF5 DNAJA2 DNAJC13 DNAJC15 DNMBP DOCK1 DOCK11 DOK1 DPAGT1 DPF3 DPH1 DPY19L2 DPYSL2 DRC11 DRC4 DSG2 DST DUSP18 DUSP5 DYNC2H1 DZIP1 EAF1 ECE2 ECI2 EDIL3 EED EEIG2 EFNB1 EFR3A EFTUD2 EHBP1L1 EI24 EIF1AX EIF2AK1 EIF2AK2 EIF2S1 EIF3E EIF3M EIF4E EIF4EBP1 ELAC2 ELK3 ELMOD3 ELP1 ELP5 EML2 ENDOD1 EPB41L4B EPHA2 EPHA5 EPHB1 EPHB4 EPN2 EPN3 EPOP ERAP2 ERCC3 ERCC6L EREG ERLIN1 ERO1B ESYT1 ETS1 ETV1 ETV5 EVI5 EXOC6 EXOC6B EXT2 FAH FAM149A FAM171B FAM20C FAM222B FAM227B FAM228B FAM89A FASTKD4 FAT1 FAT4 FBN1 FBXL14 FBXO9 FDFT1 FDX1 FDXACB1 FIBCD1 FKBP3 FLII FLRT1 FMN1 FN1 FOXC2 FOXQ1 FRAS1 FRMD3 FSTL5 FTH1 FUBP1 FUT2 FXYD2 FYTTD1 FZD4 GAL3ST3 GALNT14 GCLM GDAP1 GDE1 GEMIN4 GEMIN5 GFAP GFPT1 GGACT GJA1 GJC1 GJD3 GLG1 GLI3 GLO1 GLOD4 GLRX GLRX3 GLTP GLTPD2 GLUD1 GNAQ GNG4 GNGT2 GNL3 GNPTAB GOLGA4 GOPC GOT1 GOT2 GP1BA GPAT3 GPER1 GPN3 GPR146 GPR15 GPR160 GPR162 GPR176 GPR78 GPRASP2 GPRC5C GRAMD1B GSR GTF2A2 GTF2E2 GTF3C4 GULP1 H1-0 H1-3 H1-5 H2AC13 H2AC14 H2AC16 H2AC4 H2AC7 H2AC8 H2AJ H2AX H2BC13 H2BC9 H3C11 H3C12 H3C7 H4C1 H4C16 H4C2 H4C4 H4C5 H4C9 HACD2 HACL1 HADHA HAS2 HDAC2 HDAC7 HDAC8 HDDC2 HDDC3 HELLS HERC4 HERC5 HERC6 HIBCH HIF1A HIF1AN HIKESHI HK1 HMGA1 HMGA2 HMGN5 HMOX1 HMOX2 HNRNPA1 HNRNPC HNRNPF HOXA11 HOXB2 HOXB3 HOXB5 HOXB8 HOXC10 HSD11B1L HSD17B12 HSDL2 HSP90AA1 HSP90AB1 HSPA12A HSPA13 HSPA1B HSPA4 HSPA8 HSPA9 HTATIP2 HTATSF1 HUWE1 HYOU1 IBTK ICAM2 IER5 IFI16 IFI27L2 IFI44 IFI44L IFIT1 IFT46 IFT80 IGBP1 IGFBP6 IL16 IL18 IL18R1 IL27RA IL6ST IMP4 INPP4B INPP5A INTS1 IPO5 IRS1 ISCA1 ISCU ISX ISYNA1 ITGA1 ITGA3 ITGA4 ITGA5 ITGB1BP1 ITPK1 ITPRIPL2 IWS1 JMJD1C JMJD4 JPH1 KANSL1 KATNA1 KATNBL1 KATNIP KAZALD1 KBTBD3 KCNK3 KCNQ3 KCNQ5 KCTD12 KCTD14 KCTD17 KCTD19 KCTD20 KIF11 KIF1C KIF23 KIF4A KIRREL3 KITLG KLC3 KLHL13 KLHL35 KLHL4 KLHL8 KMT2A KPNA4 KRT18 KRT7 KRT8 KRT80 KRT81 KYAT3 LACC1 LAMA3 LAMC1 LAMP2 LAPTM5 LASP1 LCOR LDHB LEO1 LIFR LIG3 LIMA1 LIMCH1 LIMS1 LIPA LOXL1 LOXL3 LPO LRBA LRP11 LRP2BP LRPPRC LRRC20 LRRC46 LRRC75A LRRC8B LRRC8C LRRCC1 LTA4H LTB LUC7L3 LY6E LYPD1 M1AP MAGT1 MAL2 MALL MALT1 MAN1A1 MAP2K4 MAP3K5 MAP3K9 MAP4K4 MAPK8 MAPRE2 MARVELD3 MATN1 MATN2 MCCC2 MCCD1 MCFD2 MCM3 MCMBP MCPH1 MDH1 MECOM MED12 MEGF9 MEIOC MESD METAP2 METTL16 MGST1 MIB1 MICU1 MIMS1 MISP3 MIX23 MKI67 MKX MMP16 MOCOS MOCS1 MORC4 MPRIP MRC2 MRE11 MRFAP1L1 MRPL1 MRPL11 MRPL19 MRPL30 MRPL50 MRPS16 MRPS18B MRPS27 MRPS5 MSANTD4 MSH2 MSN MT-ATP6 MT-ATP8 MT-CO2 MT-CO3 MT-CYB MT-ND1 MT-ND3 MT-ND4 MT-ND4L MT-ND5 MT2A MTA2 MTCL1 MTHFD2L MYCBP2 MYEF2 MYL12B MYNN MYO10 MYO18A MYO1B MYO1F MYO6 MYOF NAA15 NAA38 NAA50 NACA NAE1 NANS NAP1L3 NCAPD3 NCAPH NCOR1 NDEL1 NDUFA1 NDUFAB1 NDUFAF4 NDUFB1 NDUFC1 NDUFS6 NECAB1 NECTIN1 NEIL3 NELFE NFIA NFIB NGLY1 NIBAN1 NIN NIPA1 NIPSNAP2 NKAPD1 NKIRAS2 NKTR NKX6-2 NLE1 NLN NMD3 NMRK1 NMT1 NNMT NNT NOC3L NOL10 NOLC1 NONO NOTCH2 NPAT NPDC1 NPNT NPR2 NPTXR NPY4R NR1D1 NR1I3 NRIP1 NRK NSA2 NSFL1C NT5C2 NT5E NTM NTRK3 NUDT11 NUDT21 NUDT5 NUFIP2 NUP155 NUP88 NUP93 NUPR1 OAF OAT OCRL OGG1 OGT OLA1 OPHN1 OR13H1 OR51I2 OR51M1 OR51Q1 OR52D1 OTUD4 OXCT1 PA2G4 PAFAH1B1 PAFAH1B2 PAK1 PAK2 PAK3 PAPSS1 PARP14 PAX9 PBDC1 PCCA PCDH17 PCDH7 PCED1B PCF11 PCNA PCNX1 PCOLCE2 PCSK5 PCYT1A PDCD10 PDCD11 PDE4A PDHA1 PDIA6 PDLIM1 PDZD11 PDZD8 PEBP1 PELP1 PEX14 PFAS PFDN5 PFDN6 PFN1 PGAM1 PGK1 PHB1 PHC3 PHF6 PHLDA1 PHLDB1 PIAS2 PICALM PIGH PIGL PIH1D1 PIH1D2 PIN4 PITPNA PKD2 PLAU PLAUR PLCG2 PLEK2 PLEKHA1 PLK2 PLPP4 PLRG1 PLS3 PLXNA4 PMAIP1 PMPCA PNISR PNMA2 PNPO PNPT1 POGLUT3 POLDIP2 POLR2A PPA1 PPA2 PPARG PPIA PPIB PPIP5K2 PPM1E PPM1L PPME1 PPP1CC PPP2CA PPP2R1B PPP2R5C PPP3CA PPP4R1 PPP5C PPT2 PRCP PRDX3 PRDX6 PREP PREPL PRKAA1 PRKAA2 PRKAR1B PRKCI PRKCQ PRMT5 PROX2 PRPF8 PRPS2 PRRG1 PRRT1 PRSS23 PRSS54 PSAT1 PSCA PSMB1 PSMB6 PSMB9 PSMC6 PSMD11 PSMD12 PSME3 PTGER2 PTGIS PTGR1 PTK2 PTPN14 PTPN4 PTPRH PTPRM PTPRS PTPRU PWP1 PYGL QPRT RAB1A RAB29 RAB8B RABGAP1 RALB RALGPS2 RAN RANBP2 RANGRF RAP1GAP2 RAP1GDS1 RAPGEF3 RASA3 RBBP4 RBBP7 RBM7 RDX RELN REXO2 RGS3 RHOBTB3 RHOT1 RICTOR RLIM RLN3 RNF128 RNF214 RNF216 ROR1 RPA1 RPAIN RPL10A RPL15 RPL17 RPL19 RPL22L1 RPL23 RPL23A RPL26 RPL29 RPL31 RPL32 RPL34 RPL39 RPL3L RPL5 RPL6 RPL7L1 RPLP0 RPP38 RPP40 RPRD1A RPS12 RPS16 RPS17 RPS23 RPS24 RPS25 RPS27A RPS3 RPS3A RPS4X RPS7 RPS9 RPSA RSF1 RSRC2 RTL8B RTRAF RUNX2 RUNX3 RUVBL2 RWDD1 S100A16 S1PR3 SAE1 SAMD8 SAR1A SARAF SARNP SAT1 SBF2 SBNO1 SCARA3 SCD SCD5 SCIMP SCN3B SCO1 SCRN2 SDHA SDHB SEC14L1 SEC62 SELENOP SEMA7A SERAC1 SERPINH1 SERTAD4 SETX SF3B3 SF3B6 SFMBT2 SGSM2 SH2B3 SH3BGRL SH3BP1 SHC3 SHLD2 SHMT1 SHOC1 SHOC2 SI SIRAL1 SIRPB1 SIX1 SKIDA1 SKIL SKP2 SLAMF8 SLC12A1 SLC12A9 SLC16A2 SLC16A9 SLC20A1 SLC24A5 SLC25A21 SLC25A3 SLC25A34 SLC25A39 SLC25A4 SLC25A5 SLC26A1 SLC26A2 SLC29A1 SLC29A2 SLC2A3 SLC30A1 SLC35F2 SLC35F5 SLC37A2 SLC38A5 SLC39A6 SLC39A8 SLC3A1 SLC46A1 SLC47A1 SLC48A1 SLC4A7 SLC9A5 SLC9A7 SLF2 SLITRK6 SLK SMAD6 SMAGP SMAP1 SMARCA1 SMARCA5 SMARCD1 SMC3 SMC4 SMC6 SMCHD1 SMCR8 SMTNL1 SNAPC1 SNRNP35 SNRPB SNRPB2 SNRPD1 SNX12 SNX19 SNX2 SNX9 SOCS5 SORL1 SORT1 SOWAHC SPA17 SPACA4 SPAG5 SPAG8 SPECC1 SPNS2 SPP1 SPRY4 SQOR SRPRA SRPX SRPX2 SRR SSH1 SSR1 STAG2 STAMBPL1 STARD7 STARD8 STAT3 STK10 STOML2 STRA6 STT3A STT3B STX6 SUN1 SUPV3L1 SUZ12 SYCE1L SYN2 SYNCRIP SYNGR1 SYTL4 TAB3 TAF1 TAF15 TAF1B TAF1D TAF3 TANC2 TAP1 TATDN2 TBC1D12 TBC1D2 TBCEL TBPL1 TCEAL4 TENM3 TENM4 TERF1 TEX15 TFAM TFDP1 TGFBR2 THAP12 THBS1 THY1 THYN1 TIMCC TIMM23 TIMM8B TINAGL1 TIRAP TLCD4 TLR6 TM4SF1 TMEM106B TMEM123 TMEM126A TMEM126B TMEM14C TMEM156 TMEM177 TMEM184A TMEM218 TMEM25 TMEM253 TMEM255B TMEM258 TMEM42 TMEM98 TMPRSS15 TMSB4X TNFRSF11B TNIK TNPO1 TOP2B TPP2 TRAF5 TRAPPC11 TRAPPC13 TRAPPC4 TRIM14 TRIM25 TRIM37 TRIM38 TRIM55 TRNP1 TRUB1 TRUB2 TSKU TSPAN6 TSR1 TUBA1A TUBA1C TUBGCP5 TUFM TWF1 TWF2 TWNK TXN TXNDC9 TXNL1 TXNRD1 UBA2 UBA6 UBASH3B UBB UBE2A UBE2L6 UBE2Z UBQLN1 UBTD1 UBXN7 UCHL1 UGGT1 UNC45A UNG UPK2 UPRT UQCC3 USO1 USP10 USP11 USP22 USP25 USP28 USP33 USP6NL USP7 USP9X UTP18 UTP6 VAPA VDAC3 VHL VPS13A VPS26A VPS29 VPS35 VSIG2 VSIG8 VSIR VTI1B VWDE WAPL WARS2 WASF3 WASHC2A WASHC2C WDFY3 WDR11 WDR3 WDR36 WDR44 WDR59 WDR82 WLS WNT7B WSCD1 WWC2 XPNPEP1 YAP1 YIPF6 YTHDC2 YWHAE YWHAQ ZBTB32 ZBTB44 ZBTB47 ZBTB7C ZC3H10 ZC3H11D ZC3H12C ZC3HAV1L ZDHHC4 ZDHHC6 ZFAND2A ZFAND5 ZFHX4 ZFPM2 ZFR ZFYVE16 ZHX1 ZIC5 ZNF135 ZNF20 ZNF214 ZNF215 ZNF22 ZNF232 ZNF235 ZNF302 ZNF341 ZNF385D ZNF432 ZNF433 ZNF445 ZNF483 ZNF510 ZNF575 ZNF638 ZNF681 ZNRF1 ZSWIM7 ZW10 ZWINT ZYG11B

Column: 41419_2025_7623_MOESM2_ESM.xlsx-Sheet3-Unnamed_1
Genes (1311): AAMDC AASDHPPT AASS ABCB7 ABCC10 ABCD3 ABHD15 ABL1 ABLIM1 ACAP2 ACAT1 ACBD6 ACKR4 ACO1 ACTR1A ACTR2 ACTR3 ADAM11 ADAMTS12 ADAMTS3 ADAMTSL3 ADD3 ADGRL2 ADH5 ADIRF ADORA2B AFF1 AGA AGPAT5 AHNAK AHSA1 AJAP1 AK5 AKR1C3 ALCAM ALDH18A1 ALDH1A3 ALDH1B1 ALDH3A2 ALDH7A1 ALDH9A1 ALG1 ALG14 ALG8 ALKBH8 ALMS1 ALOX12B AMD1 AMIGO2 AMOTL1 ANAPC10 ANAPC5 ANGPT2 ANK3 ANKFY1 ANKRD1 ANKRD18B ANKRD26 ANKRD28 ANKRD30B ANKRD36C ANKRD37 ANKRD49 ANKRD50 ANKRD55 ANKS6 ANO10 ANP32B ANPEP ANXA1 ANXA11 ANXA2 ANXA2R ANXA3 ANXA6 ANXA7 AOX1 AP2B1 AP2S1 APLP2 APPL1 AQP11 AQR AR ARAP2 ARCN1 AREG ARHGAP22 ARHGAP29 ARHGAP6 ARHGEF12 ARIH2 ARK2C ARMCX5 ARNT2 ARPC3 ARR3 ARRB1 ARV1 ASAH2B ASCC3 ASS1 ATM ATMIN ATP10A ATP2B1 ATP2B4 ATP5F1A ATP5F1B ATP5F1C ATP5IF1 ATP5MC1 ATP5MG ATP5MK ATP7A ATP8A1 ATP8B1 ATRX AXL B3GALNT1 B3GNT4 B3GNT5 BACE2 BAG3 BCCIP BCL11B BCL2L2 BEST1 BEX3 BIRC2 BIRC3 BIRC6 BLMH BLTP2 BMPR2 BMS1 BNIP2 BNIP3 BNIP3L BORCS7 BRF1 BTAF1 BTF3 BTG3 BUB1 BUB1B BZW2 C11orf65 C15orf61 C1GALT1 C1QBP CA7 CACUL1 CALCOCO2 CALHM1 CALM2 CALN1 CAMK2D CAPG CAPN7 CAPRIN2 CARD14 CARNS1 CASP4 CASP7 CATSPER1 CAVIN1 CBR1 CC2D2B CCDC152 CCDC33 CCDC43 CCDC6 CCDC71 CCDC8 CCDC80 CCDC88A CCDC90B CCN2 CCNB1 CCSER2 CCT2 CCT4 CCT5 CCT6A CCT7 CD164 CD24 CD96 CDC50A CDC6 CDH13 CDH2 CDK1 CEMIP2 CENATAC CEP295 CEP55 CERKL CETP CFAP157 CFAP47 CFAP68 CFAP70 CFAP97 CFH CFL2 CHAD CHD1L CHEK1 CHMP1A CHODL CHORDC1 CHRDL1 CHRNE CHST14 CHSY3 CHTF8 CHUK CKS2 CLDN10 CLDN11 CLDN2 CLDN22 CLHC1 CLIC1 CLIP3 CLIP4 CLMP CLNS1A CLU CNN3 CNOT11 CNRIP1 COA7 COL12A1 COL13A1 COL4A5 COL5A1 COL6A1 COL6A3 COPB1 COPS2 COPS3 COPS4 CORO2B COTL1 COX15 COX5A COX7B COX7C COXFA4 CPAMD8 CPD CPNE3 CPSF2 CREBZF CRELD1 CRK CSE1L CSKMT CSNK2A1 CTNNAL1 CTSC CTTN CTXND1 CUL5 CUTC CWC15 CWF19L2 CXADR CXCL16 CXCL5 CXCR5 CXCR6 CYFIP2 CYP24A1 CYP2U1 DAAM2 DAZAP2 DCBLD2 DDAH1 DDIAS DDX1 DDX10 DDX18 DDX21 DDX24 DDX50 DECR1 DENND1A DERL2 DFFA DGKD DHRS3 DHRS4 DHX40 DHX57 DHX8 DIP2C DKK1 DKK3 DLAT DLC1 DLGAP5 DNAAF5 DNAJA2 DNAJC13 DNAJC15 DNMBP DOCK1 DOCK11 DOK1 DPAGT1 DPF3 DPH1 DPY19L2 DPYSL2 DRC11 DRC4 DSG2 DST DUSP18 DUSP5 DYNC2H1 DZIP1 EAF1 ECE2 ECI2 EDIL3 EED EEIG2 EFNB1 EFR3A EFTUD2 EHBP1L1 EI24 EIF1AX EIF2AK1 EIF2AK2 EIF2S1 EIF3E EIF3M EIF4E EIF4EBP1 ELAC2 ELK3 ELMOD3 ELP1 ELP5 EML2 ENDOD1 EPB41L4B EPHA2 EPHA5 EPHB1 EPHB4 EPN2 EPN3 EPOP ERAP2 ERCC3 ERCC6L EREG ERLIN1 ERO1B ESYT1 ETS1 ETV1 ETV5 EVI5 EXOC6 EXOC6B EXT2 FAH FAM149A FAM171B FAM20C FAM222B FAM227B FAM228B FAM89A FASTKD4 FAT1 FAT4 FBN1 FBXL14 FBXO9 FDFT1 FDX1 FDXACB1 FIBCD1 FKBP3 FLII FLRT1 FMN1 FN1 FOXC2 FOXQ1 FRAS1 FRMD3 FSTL5 FTH1 FUBP1 FUT2 FXYD2 FYTTD1 FZD4 GAL3ST3 GALNT14 GCLM GDAP1 GDE1 GEMIN4 GEMIN5 GFAP GFPT1 GGACT GJA1 GJC1 GJD3 GLG1 GLI3 GLO1 GLOD4 GLRX GLRX3 GLTP GLTPD2 GLUD1 GNAQ GNG4 GNGT2 GNL3 GNPTAB GOLGA4 GOPC GOT1 GOT2 GP1BA GPAT3 GPER1 GPN3 GPR146 GPR15 GPR160 GPR162 GPR176 GPR78 GPRASP2 GPRC5C GRAMD1B GSR GTF2A2 GTF2E2 GTF3C4 GULP1 H1-0 H1-3 H1-5 H2AC13 H2AC14 H2AC16 H2AC4 H2AC7 H2AC8 H2AJ H2AX H2BC13 H2BC8 H2BC9 H3C11 H3C12 H3C7 H4C1 H4C16 H4C2 H4C4 H4C5 H4C9 HACD2 HACL1 HADHA HAS2 HDAC2 HDAC7 HDAC8 HDDC2 HDDC3 HELLS HERC4 HERC5 HERC6 HIBCH HIF1A HIF1AN HIKESHI HK1 HMGA1 HMGA2 HMGN5 HMOX1 HMOX2 HNRNPA1 HNRNPC HNRNPF HOXA11 HOXB2 HOXB3 HOXB5 HOXB8 HOXC10 HSD11B1L HSD17B12 HSDL2 HSP90AA1 HSP90AB1 HSPA12A HSPA13 HSPA1B HSPA4 HSPA8 HSPA9 HTATIP2 HTATSF1 HUWE1 HYOU1 IBTK ICAM2 IER5 IFI16 IFI27L2 IFI44 IFI44L IFIT1 IFT46 IFT80 IGBP1 IGFBP6 IL16 IL18 IL18R1 IL27RA IL6ST IMP4 INPP4B INPP5A INTS1 IPO5 IRS1 ISCA1 ISCU ISX ISYNA1 ITGA1 ITGA3 ITGA4 ITGA5 ITGB1BP1 ITPK1 ITPRIPL2 IWS1 JMJD1C JMJD4 JPH1 KANSL1 KATNA1 KATNBL1 KATNIP KAZALD1 KBTBD3 KCNK3 KCNQ3 KCNQ5 KCTD12 KCTD14 KCTD17 KCTD19 KCTD20 KIF11 KIF1C KIF23 KIF4A KIRREL3 KITLG KLC3 KLHL13 KLHL35 KLHL4 KLHL8 KMT2A KPNA4 KRT18 KRT7 KRT8 KRT80 KRT81 KYAT3 LACC1 LAMA3 LAMC1 LAMP2 LAPTM5 LASP1 LCOR LDHB LEO1 LIFR LIG3 LIMA1 LIMCH1 LIMS1 LIPA LOXL1 LOXL3 LPO LRBA LRP11 LRP2BP LRPPRC LRRC20 LRRC46 LRRC75A LRRC8B LRRC8C LRRCC1 LTA4H LTB LUC7L3 LY6E LYPD1 M1AP MAGT1 MAL2 MALL MALT1 MAN1A1 MAP2K4 MAP3K5 MAP3K9 MAP4K4 MAPK8 MAPRE2 MARVELD3 MATN1 MATN2 MCCC2 MCCD1 MCFD2 MCM3 MCMBP MCPH1 MDH1 MECOM MED12 MEGF9 MEIOC MESD METAP2 METTL16 MGST1 MIB1 MICU1 MIMS1 MISP3 MIX23 MKI67 MKX MMP16 MOCOS MOCS1 MORC4 MPRIP MRC2 MRE11 MRFAP1L1 MRPL1 MRPL11 MRPL19 MRPL30 MRPL50 MRPS16 MRPS18B MRPS27 MRPS5 MSANTD4 MSH2 MSN MT2A MTA2 MTCL1 MTHFD2L MYCBP2 MYEF2 MYL12B MYNN MYO10 MYO18A MYO1B MYO1F MYO6 MYOF NAA15 NAA38 NAA50 NACA NAE1 NANS NAP1L3 NCAPD3 NCAPH NCOR1 NDEL1 NDUFA1 NDUFAB1 NDUFAF4 NDUFB1 NDUFC1 NDUFS6 NECAB1 NECTIN1 NEIL3 NELFE NFIA NFIB NGLY1 NIBAN1 NIN NIPA1 NIPSNAP2 NKAPD1 NKIRAS2 NKTR NKX6-2 NLE1 NLN NMD3 NMRK1 NMT1 NNMT NNT NOC3L NOL10 NOLC1 NONO NOTCH2 NPAT NPDC1 NPNT NPR2 NPTXR NPY4R NR1D1 NR1I3 NRIP1 NRK NSA2 NSFL1C NT5C2 NT5E NTM NTRK3 NUDT11 NUDT21 NUDT5 NUFIP2 NUP155 NUP88 NUP93 NUPR1 OAF OAT OCRL OGG1 OGT OLA1 OPHN1 OR13H1 OR51I2 OR51M1 OR51Q1 OR52D1 OTUD4 OXCT1 PA2G4 PAFAH1B1 PAFAH1B2 PAK1 PAK2 PAK3 PAPSS1 PARP14 PAX9 PBDC1 PCCA PCDH17 PCDH7 PCED1B PCF11 PCNA PCNX1 PCOLCE2 PCSK5 PCYT1A PDCD10 PDCD11 PDE4A PDHA1 PDIA6 PDLIM1 PDZD11 PDZD8 PEBP1 PELP1 PEX14 PFAS PFDN5 PFDN6 PFN1 PGAM1 PGK1 PHB1 PHC3 PHF6 PHLDA1 PHLDB1 PIAS2 PICALM PIGH PIGL PIH1D1 PIH1D2 PIN4 PITPNA PKD2 PLAU PLAUR PLCG2 PLEK2 PLEKHA1 PLK2 PLPP4 PLRG1 PLS3 PLXNA4 PMAIP1 PMPCA PNISR PNMA2 PNPO PNPT1 POGLUT3 POLDIP2 POLR2A PPA1 PPA2 PPARG PPIA PPIB PPIP5K2 PPM1E PPM1L PPME1 PPP1CC PPP2CA PPP2R1B PPP2R5C PPP3CA PPP4R1 PPP5C PPT2 PRCP PRDX3 PRDX6 PREP PREPL PRKAA1 PRKAA2 PRKAR1B PRKCI PRKCQ PRMT5 PROX2 PRPF8 PRPS2 PRRG1 PRRT1 PRSS23 PRSS54 PSAT1 PSCA PSMB1 PSMB6 PSMB9 PSMC6 PSMD11 PSMD12 PSME3 PTGER2 PTGIS PTGR1 PTK2 PTPN14 PTPN4 PTPRH PTPRM PTPRS PTPRU PWP1 PYGL QPRT RAB1A RAB29 RAB8B RABGAP1 RALB RALGPS2 RAN RANBP2 RANGRF RAP1GAP2 RAP1GDS1 RAPGEF3 RASA3 RBBP4 RBBP7 RBM7 RDX RELN REXO2 RGS3 RHOBTB3 RHOT1 RICTOR RLIM RLN3 RNF128 RNF214 RNF216 ROR1 RPA1 RPAIN RPL10A RPL15 RPL17 RPL19 RPL22L1 RPL23 RPL23A RPL26 RPL29 RPL31 RPL32 RPL34 RPL39 RPL3L RPL5 RPL6 RPL7L1 RPLP0 RPP38 RPP40 RPRD1A RPS12 RPS16 RPS17 RPS23 RPS24 RPS25 RPS27A RPS3 RPS3A RPS4X RPS7 RPS9 RPSA RSF1 RSRC2 RTL8B RTRAF RUNX2 RUNX3 RUVBL2 RWDD1 S100A16 S1PR3 SAE1 SAMD8 SAR1A SARAF SARNP SAT1 SBF2 SBNO1 SCARA3 SCD SCD5 SCIMP SCN3B SCO1 SCRN2 SDHA SDHB SEC14L1 SEC62 SELENOP SEMA7A SEPTIN10 SEPTIN6 SERAC1 SERPINH1 SERTAD4 SETX SF3B3 SF3B6 SFMBT2 SGSM2 SH2B3 SH3BGRL SH3BP1 SHC3 SHLD2 SHMT1 SHOC1 SHOC2 SI SIRAL1 SIRPB1 SIX1 SKIDA1 SKIL SKP2 SLAMF8 SLC12A1 SLC12A9 SLC16A2 SLC16A9 SLC20A1 SLC24A5 SLC25A21 SLC25A3 SLC25A34 SLC25A39 SLC25A4 SLC25A5 SLC26A1 SLC26A2 SLC29A1 SLC29A2 SLC2A3 SLC30A1 SLC35F2 SLC35F5 SLC37A2 SLC38A5 SLC39A6 SLC39A8 SLC3A1 SLC46A1 SLC47A1 SLC48A1 SLC4A7 SLC9A5 SLC9A7 SLF2 SLITRK6 SLK SMAD6 SMAGP SMAP1 SMARCA1 SMARCA5 SMARCD1 SMC3 SMC4 SMC6 SMCHD1 SMCR8 SMTNL1 SNAPC1 SNRNP35 SNRPB SNRPB2 SNRPD1 SNX12 SNX19 SNX2 SNX9 SOCS5 SORL1 SORT1 SOWAHC SPA17 SPACA4 SPAG5 SPAG8 SPECC1 SPNS2 SPP1 SPRY4 SQOR SRPRA SRPX SRPX2 SRR SSH1 SSR1 STAG2 STAMBPL1 STARD7 STARD8 STAT3 STK10 STOML2 STRA6 STT3A STT3B STX6 SUN1 SUPV3L1 SUZ12 SYCE1L SYN2 SYNCRIP SYNGR1 SYTL4 TAB3 TAF1 TAF15 TAF1B TAF1D TAF3 TANC2 TAP1 TATDN2 TBC1D12 TBC1D2 TBCEL TBPL1 TCEAL4 TENM3 TENM4 TERF1 TEX15 TFAM TFDP1 TGFBR2 THAP12 THBS1 THY1 THYN1 TIMCC TIMM23 TIMM8B TINAGL1 TIRAP TLCD4 TLR6 TM4SF1 TMEM106B TMEM123 TMEM126A TMEM126B TMEM14C TMEM156 TMEM177 TMEM184A TMEM218 TMEM25 TMEM253 TMEM255B TMEM258 TMEM42 TMEM98 TMPRSS15 TMSB4X TNFRSF11B TNIK TNPO1 TOP2B TPP2 TRAF5 TRAPPC11 TRAPPC13 TRAPPC4 TRIM14 TRIM25 TRIM37 TRIM38 TRIM55 TRNP1 TRUB1 TRUB2 TSKU TSPAN6 TSR1 TUBA1A TUBA1C TUBGCP5 TUFM TWF1 TWF2 TWNK TXN TXNDC9 TXNL1 TXNRD1 UBA2 UBA6 UBASH3B UBB UBE2A UBE2L6 UBE2Z UBQLN1 UBTD1 UBXN7 UCHL1 UGGT1 UNC45A UNG UPK2 UPRT UQCC3 USO1 USP10 USP11 USP22 USP25 USP28 USP33 USP6NL USP7 USP9X UTP18 UTP6 VAPA VDAC3 VHL VPS13A VPS26A VPS29 VPS35 VSIG2 VSIG8 VSIR VTI1B VWDE WAPL WARS2 WASF3 WASHC2A WASHC2C WDFY3 WDR11 WDR3 WDR36 WDR44 WDR59 WDR82 WLS WNT7B WSCD1 WWC2 XPNPEP1 YAP1 YIPF6 YTHDC2 YWHAE YWHAQ ZBTB32 ZBTB44 ZBTB47 ZBTB7C ZC3H10 ZC3H11D ZC3H12C ZC3HAV1L ZDHHC4 ZDHHC6 ZFAND2A ZFAND5 ZFHX4 ZFPM2 ZFR ZFYVE16 ZHX1 ZIC5 ZNF135 ZNF20 ZNF214 ZNF215 ZNF22 ZNF232 ZNF235 ZNF302 ZNF341 ZNF385D ZNF432 ZNF433 ZNF445 ZNF483 ZNF510 ZNF575 ZNF638 ZNF681 ZNRF1 ZSWIM7 ZW10 ZWINT ZYG11B
